Source: Rummagene, which extracts columns of genes from supplementary tables. Genes are given as human symbols even where the study used another organism, and not in the table's order.

Genes (33): PIGT, KCNA2, ACTL6B, NOVA2, MECP2, SLC6A1, GRIN2A, CACNA1A, TPP1, DEPDC5, TBCE, STXBP1, SCN1A, TBL1XR1, TSC1, SLC6A8, WDR45, CHD2, ALG13, HECW2, ATP1A2, GABRG2, SYNGAP1, KCNQ3, WWOX, SZT2, EEF1A2, SLC35A2, KCNT1, SLC2A1, SCN8A, ALDH7A1, PCDH19
Column: fgene-14-1300952.nxml-TABLE_2-Gene

Paper: PMC10796783
